Paper: PMC10888295
Gene lists read by software from the paper's tables and supplementary files (Rummagene). Names were converted to human gene symbols, whatever the organism studied; row order is not kept.

Column: genes-15-00193.nxml-Table_1-Gene_Symbol
Genes (6): APOA5 APOC2 APOE GPIHBP1 LMF1 LPL
